Gene lists read by software from the paper's tables and supplementary files (Rummagene). Names were converted to human gene symbols, whatever the organism studied; row order is not kept.

Genes (319): ABHD17B ACBD3 AGGF1 AHCYL1 AIMP2 AK6 ALDH5A1 AMPD3 ANKRD17 ANKRD27 ARHGAP32 ARID4B ARMC8 ATF1 ATG14 ATP2B1 ATP2C1 ATP6V0A4 ATRX AURKA B4GALT5 BACH1 BAG2 BAZ1B BCL7B BCLAF1 BET1 BNIP2 BRCC3 BTG3 BUB1 C1GALT1 C6orf62 CALHM2 CAPG CBR4 CCNJ CCNL1 CD200 CD69 CDC42 CDK2AP1 CDKN2AIP CDS2 CIRBP CLASP2 CLIC4 CLK1 CLK4 CLOCK CNNM3 CNOT2 CNTRL COG5 COPB2 COPE CRIM1 CRIP1 CRNKL1 CSDE1 CSE1L CTBP2 CUTC CUX1 CYB5A DARS1 DCAF7 DCTN4 DDX17 DDX3Y DFFB DIPK1A DLAT DPYD DSTN DUSP1 DYNC2LI1 DYRK1A DYRK2 EBP EDRF1 EGR1 EIF4ENIF1 EIF5B ELK4 ELOVL5 ENDOD1 EP300 ERGIC2 EZR FANCF FANCL FBXO11 FKBP2 GAPVD1 GART GATAD1 GBE1 GCLC GLS GNAS GNS GOLGA8N GOLPH3L GPHN GPR17 GTF2B GTF2H1 H2BC12 H2BC12L HECA HEXIM1 HIBCH HIF1A HIVEP1 HSD17B11 HSDL2 HSPA4 ICMT IDS IER2 IFI16 IFITM1 IFITM3 IL16 INTS13 INTS7 IP6K2 ITM2A JMJD1C JMJD6 JOSD1 JUP KANSL2 KATNBL1 KCMF1 KDM2A KDM3A KDM5D KEAP1 KIF5B KIFC3 KLHL24 KNOP1 KRIT1 KRT10 LAMP1 LAPTM5 LARP4 LARP4B LIMD2 LONRF1 LPCAT4 LRP12 LSM14A MAFF MAGEF1 MALT1 MAN2B1 MAPK1 MAPK6 MAT2A MAT2B MCCC2 MCTP1 MED13L METTL13 MID1 MMD MPHOSPH8 MRPS30 MRS2 MSL2 MT1E MT1H MT1X MTHFD2L MTMR1 MX2 MYCN MYL6 MYLIP N4BP1 NDRG1 NECAP1 NECTIN3 NEK1 NEK4 NF1 NGLY1 NHLRC2 NLK NMT2 NOTCH2 NR4A3 NUP58 OPTN ORAI3 OSER1 PAAF1 PANX1 PCIF1 PCNX4 PGM3 PGRMC2 PIGF PITPNB PKP4 PLSCR1 PLXND1 PMM1 PMS1 POGK PPM1A PRDM2 PRF1 PRKAA1 PRUNE1 PSEN1 PTBP2 PTGER4 PUDP RAB22A RAB32 RAD51C RAG2 RAP2B RAP2C RASA1 RBM3 RDX REL REPIN1 RIDA RIOX2 RLF RLIG1 RMI1 RNF10 RNF38 RORA RPE SACS SDAD1 SEC23IP SERPINB9 SFPQ SIAH1 SKP1 SLC1A4 SLC25A36 SLC26A2 SLC30A5 SLC35A5 SLF2 SLK SMARCC1 SMC3 SMPD3 SMURF1 SMYD2 SNIP1 SPINK2 SPTLC1 SREK1 SRPK2 SRSF1 SRSF7 ST3GAL6 STAM STAT5A STX6 SUCLA2 SUCO SYNCRIP TAF4 TBCC TBL2 TCF3 TDRD7 TERF2 TFCP2 TGIF1 TGOLN2 TMEM260 TMEM33 TMEM87A TMX1 TNFRSF21 TNS3 TP53BP2 TRA2A TRIM13 TRIM27 TRMT13 TRMT1L TXNDC9 UMPS UNC50 UQCRB USP36 USPL1 VAMP5 VPS37B WASL WDR41 WDR7 YTHDC1 ZC3H13 ZC3H14 ZC3H4 ZC3HAV1 ZFAND5 ZFPM2 ZKSCAN1 ZMYM5 ZNF146 ZNF273 ZNF318
Column: mmc2.xls-Table_S1-Unnamed_8
Caption: in one experimental condition (relapse or remission) were higher or lower than the other (**Table S1**)  Document S2. Tables S1–S4

Genes (22): CCNJ CTBP2 DDX3Y FBXO11 HECA JUP LRP12 NCOR2 PKP4 PLCB4 PRDM2 PSEN1 PTP4A1 REL RIOX2 STK17A TCF4 TFPI TMT1A VAMP5 ZFP36L1 ZNF217
Column: mmc2.xls-Table_S2-genes
Caption: in one experimental condition (relapse or remission) were higher or lower than the other (**Table S1**)  Document S2. Tables S1–S4

Genes (22): APPBP2 ASCC3 CD1E CD24 CXCL2 DFFB DNAJC24 GPR17 MAFF MAT2A NR4A3 PAM PKD2 PPP3CA RAI14 RREB1 SMARCA2 SPDL1 TAF1D TRIO YTHDC1 ZC3HAV1
Column: mmc2.xls-Table_S2-Unnamed_4
Caption: in one experimental condition (relapse or remission) were higher or lower than the other (**Table S1**)  Document S2. Tables S1–S4

Genes (22): APP CD1B CD4 CPOX CTNNAL1 DUSP5 EGR1 FGFR1 GALNT10 JAKMIP2 JMJD1C MAPKAPK2 MED17 MPHOSPH8 OPA1 ORAI2 PHYH PLCB4 PPP1R16B RAG2 SERPINB9 TRIB2
Column: mmc2.xls-Table_S2-Unnamed_5
Caption: in one experimental condition (relapse or remission) were higher or lower than the other (**Table S1**)  Document S2. Tables S1–S4

Genes (22): ABHD17B ANKRD27 ARPP21 BNIP3 CTNNA1 DEPDC1 L3MBTL1 LAPTM4B MACF1 MYBL1 OGN PHACTR2 PTGDR2 PTP4A3 PTPRM SRPK2 SSX2IP TFEC TNFRSF21 UST XCL1 YME1L1
Column: mmc2.xls-Table_S2-Unnamed_6
Caption: in one experimental condition (relapse or remission) were higher or lower than the other (**Table S1**)  Document S2. Tables S1–S4

Genes (22): ARHGAP25 ATF3 ATP10D AURKA CASP8AP2 CAV2 CCNB1 CRNKL1 CSE1L FOXL2 IER3 IL6R LBH MYCN PLSCR1 PTPN13 S100PBP SAR1B SMC3 SUN1 TNFSF10 WDR37
Column: mmc2.xls-Table_S2-Unnamed_7
Caption: in one experimental condition (relapse or remission) were higher or lower than the other (**Table S1**)  Document S2. Tables S1–S4

Genes (22): CASP4 CD200 CYBRD1 FLT3LG GADD45B GSDME KCNK12 KLHL24 KLRB1 MSANTD2 NEK3 PFKFB3 PTPRF RAG1 RLIG1 SKAP2 SOX4 STK17B STS TRMT1L TRPC1 ZCCHC2
Column: mmc2.xls-Table_S2-Unnamed_8
Caption: in one experimental condition (relapse or remission) were higher or lower than the other (**Table S1**)  Document S2. Tables S1–S4

Genes (22): ABLIM1 BCAT1 CD8B CHPT1 CLGN GNAS HMGA2 IDS LMO4 MAFB MED13L PLAAT4 PRSS2 RAB15 S100P SEC23IP TIPARP TMEM38B TNS3 TSC22D2 TSHR ZNF302
Column: mmc2.xls-Table_S2-Unnamed_9
Caption: in one experimental condition (relapse or remission) were higher or lower than the other (**Table S1**)  Document S2. Tables S1–S4

Genes (22): ARHGAP32 BAG3 BUB1 CFTR CLDN5 DNAAF2 IGF2R KCTD3 LCT MYLIP MYO1B NFIL3 PRR5L PTPRG SENP6 SH3TC1 SMPD3 SPRY1 TRAPPC10 YBX3 ZNF385D ZNF468
Column: mmc2.xls-Table_S2-Unnamed_10
Caption: in one experimental condition (relapse or remission) were higher or lower than the other (**Table S1**)  Document S2. Tables S1–S4

Genes (22): BCL2 CCDC47 COPE CRIM1 DUSP2 ECPAS ETV5 GCH1 MFAP4 NRIP1 PEX11B PNMA8A PTGER3 PTPRD RPS4Y1 SAV1 SENP6 SETBP1 SLC29A1 SMAD6 TOX ZBTB16
Column: mmc2.xls-Table_S2-Unnamed_11
Caption: in one experimental condition (relapse or remission) were higher or lower than the other (**Table S1**)  Document S2. Tables S1–S4

Genes (22): AHNAK CD93 ELOVL5 EPAS1 ITGAV ITM2A ITSN1 JUN KLRF1 MEF2C MID1 NIBAN1 NOTCH3 NR5A2 P2RY1 PDE8B PFN2 PKM PLCL2 RAP2C SAT1 SUCLA2
Column: mmc2.xls-Table_S2-Unnamed_12
Caption: in one experimental condition (relapse or remission) were higher or lower than the other (**Table S1**)  Document S2. Tables S1–S4

Genes (21): ALDH7A1 ARMC8 CPQ DST GBP2 HACD1 HEBP1 ITPR3 MCPH1 MEX3C N4BP2L1 NCAM1 NEK4 NPTX2 NSG1 PGGHG RNFT2 SPATS2L SPINK2 ST8SIA4 STXBP1
Column: mmc2.xls-Table_S2-Unnamed_13
Caption: in one experimental condition (relapse or remission) were higher or lower than the other (**Table S1**)  Document S2. Tables S1–S4

Genes (22): AGA BBS10 CHI3L2 CYLD DPYSL2 DUSP10 DYNLT1 FLI1 GNPTAB GOLIM4 H1-0 KDM5D LAMP3 LAT2 MX2 NOTCH2 PCDH9 PRKCA SMURF2 SUB1 TNFRSF4 ZFPM2
Column: mmc2.xls-Table_S2-Unnamed_14
Caption: in one experimental condition (relapse or remission) were higher or lower than the other (**Table S1**)  Document S2. Tables S1–S4

Genes (21): ATP1B1 ATP2B1 CALD1 FA2H FXYD2 GPHN GTSE1 HOXA10 MCTP1 MFHAS1 NAP1L2 NDN PDE9A RBM3 RNASE3 SGCB SIX6 SMARCA2 TASOR TESC TIAM1
Column: mmc2.xls-Table_S2-Unnamed_15
Caption: in one experimental condition (relapse or remission) were higher or lower than the other (**Table S1**)  Document S2. Tables S1–S4

Genes (22): ABI1 ATP6V0A4 CD9 DUSP1 DYNLT3 EDRF1 GLRB HTR1F IRF2 KCNA3 NCKAP1 OGG1 PCIF1 PLXND1 PSRC1 PTGER4 RFTN1 SDC2 SERPINE1 SLC4A4 SLIT1 TM7SF3
Column: mmc2.xls-Table_S2-Unnamed_16
Caption: in one experimental condition (relapse or remission) were higher or lower than the other (**Table S1**)  Document S2. Tables S1–S4

Genes (20): ATP2C1 CCDC88C CR2 DDX17 ECHDC1 FKBP1B GALNT1 IGFBP2 ITGA6 NREP PEX3 PKIA PRNP PSMC3IP PTGDR RBFOX2 RGCC SCARB2 SYT11 TBK1
Column: mmc2.xls-Table_S2-Unnamed_17
Caption: in one experimental condition (relapse or remission) were higher or lower than the other (**Table S1**)  Document S2. Tables S1–S4

Genes (20): ANKRD6 ASPH EIF1AY FEM1B HBEGF KRCC1 L1TD1 LY75 NEBL PCNX1 PLAGL1 PON1 PPM1A PRKAB1 RCN1 RFC3 SPAST TSEN2 WNK1 YME1L1
Column: mmc2.xls-Table_S2-Unnamed_18
Caption: in one experimental condition (relapse or remission) were higher or lower than the other (**Table S1**)  Document S2. Tables S1–S4

Genes (22): ANPEP CASP8 CEP76 CHD7 DOCK9 DPP4 DPY19L4 GCA HDHD5 HPGD IGF2BP2 IL6ST JMJD6 KLF6 MYO6 NAB1 NHLRC2 NKG7 PPP3CC TOP2A USP9Y VIPR2
Column: mmc2.xls-Table_S2-Unnamed_19
Caption: in one experimental condition (relapse or remission) were higher or lower than the other (**Table S1**)  Document S2. Tables S1–S4

Genes (21): AHI1 CDH11 CLCA1 CLK1 CPB2 EFEMP1 EFNB2 GALNT12 HBB ITGAL ITPR2 MKI67 PLXNA1 SLC26A2 SMCO4 SOX11 STAT4 TBC1D9 TENM1 TRIB1 ZBED4
Column: mmc2.xls-Table_S2-Unnamed_20
Caption: in one experimental condition (relapse or remission) were higher or lower than the other (**Table S1**)  Document S2. Tables S1–S4

Genes (20): ABCG2 ATP11B BST2 CDKL1 ENPP2 FOCAD IL1R2 LY6H MLLT3 MRPS14 NECTIN3 NET1 NKX2-1 PRAME PURA RBM38 REV3L RPP30 STAM XYLT1
Column: mmc2.xls-Table_S2-Unnamed_21
Caption: in one experimental condition (relapse or remission) were higher or lower than the other (**Table S1**)  Document S2. Tables S1–S4

Genes (21): AGAP1 CD58 CDKN2C CLEC11A CLIC4 DDAH1 GUCY1B1 HHEX HMMR HOXA5 INSIG2 MOCS2 NLRP3 PIM1 PLXDC1 PLXNC1 SMURF1 SNCA SPARC STYK1 WDR41
Column: mmc2.xls-Table_S2-Unnamed_22
Caption: in one experimental condition (relapse or remission) were higher or lower than the other (**Table S1**)  Document S2. Tables S1–S4

Genes (21): BEX3 C2CD2 CBFA2T3 CLIP3 DDHD2 DLGAP5 ERAP1 FSTL1 GPX7 IGF2BP3 KMT5B KNOP1 LGALS1 MALT1 OGT PDGFC POU4F1 PTGER2 PTPRK SPART TENM3
Column: mmc2.xls-Table_S2-Unnamed_23
Caption: in one experimental condition (relapse or remission) were higher or lower than the other (**Table S1**)  Document S2. Tables S1–S4

Genes (21): ACTN1 ANK2 APLP2 BTG3 CHST12 GALC KAT2B KHDC4 MDK NEMP1 NLGN4X OSR2 PIR PTCH1 QKI RAD51C RNF130 SYNJ2 TNFAIP3 TRPC1 USP46
Column: mmc2.xls-Table_S2-Unnamed_24
Caption: in one experimental condition (relapse or remission) were higher or lower than the other (**Table S1**)  Document S2. Tables S1–S4

Genes (20): ASNS CXADR FRMD4A GINS1 HIPK3 HOXA7 IFITM1 LTB MARCKS PLAUR POU2AF1 PREPL PTCRA RAB11FIP1 SCML2 SELENOW SERHL2 SLC35D1 TDRD7 VLDLR
Column: mmc2.xls-Table_S2-Unnamed_25
Caption: in one experimental condition (relapse or remission) were higher or lower than the other (**Table S1**)  Document S2. Tables S1–S4

Genes (20): ACSL3 AJAP1 ARHGAP22 CARF CD2 CPA3 FADS3 IDS KDM5B LAMC1 MAGI2 RBM47 REV1 RNMT SCN2A SCN3A SNX2 TLE4 TRIM24 VPREB1
Column: mmc2.xls-Table_S2-Unnamed_26
Caption: in one experimental condition (relapse or remission) were higher or lower than the other (**Table S1**)  Document S2. Tables S1–S4

Genes (19): AK1 CDC42 COL9A3 CSNK1G3 FECH KIF3A MNS1 MUC4 NINJ2 OSBPL1A PLXNB2 PTER RIMS2 SCG2 SLC5A3 TRIM22 UBE2W ZC3H13 ZMYND11
Column: mmc2.xls-Table_S2-Unnamed_27
Caption: in one experimental condition (relapse or remission) were higher or lower than the other (**Table S1**)  Document S2. Tables S1–S4

Genes (20): BRCC3 CDK17 CR1 ECPAS FLT3 GZMA HBS1L IL17RB MAN1A1 MEF2C MYC PYGL RIPK4 RNASE6 SLF2 ST3GAL6 TBCD TUBB2A ZEB2 ZNF423
Column: mmc2.xls-Table_S2-Unnamed_28
Caption: in one experimental condition (relapse or remission) were higher or lower than the other (**Table S1**)  Document S2. Tables S1–S4

Genes (20): ADAM9 ATF1 BACH2 BCL6 BIN1 BLK CDC42BPA CNIH4 EZR GIMAP4 ISYNA1 MECOM NKX3-1 PCSK5 PNN PSAT1 RAB11FIP2 SETX SRR ZNF232
Column: mmc2.xls-Table_S2-Unnamed_29
Caption: in one experimental condition (relapse or remission) were higher or lower than the other (**Table S1**)  Document S2. Tables S1–S4

Genes (20): BET1 CCNB1IP1 CNN3 COL4A3 CREBL2 FAM171A1 GLIPR1 GTF2E1 IRX5 MBP MEST NAMPT PCMT1 PLEKHA1 PLXNC1 ROCK2 SAP30 TCEAL4 TOB1 TYMS
Column: mmc2.xls-Table_S2-Unnamed_30
Caption: in one experimental condition (relapse or remission) were higher or lower than the other (**Table S1**)  Document S2. Tables S1–S4

Genes (20): ATP2A3 BMX CD34 CISD1 COL5A1 FRY GCHFR GGH GZMM HIKESHI KLF2 KRT1 PRKAA1 PRKCD PTK2 SH3YL1 SLC24A3 SMAD1 SNX7 TCAF1
Column: mmc2.xls-Table_S2-Unnamed_31
Caption: in one experimental condition (relapse or remission) were higher or lower than the other (**Table S1**)  Document S2. Tables S1–S4

Genes (19): AMIGO2 COL5A2 CYB5A DCHS1 DDX11 ERBB4 GFRA1 GSTM3 LDOC1 NINL NUP58 P2RY10 PCNX4 PELO RIN3 RNASET2 TTF2 UPP1 ZMYM5
Column: mmc2.xls-Table_S2-Unnamed_32
Caption: in one experimental condition (relapse or remission) were higher or lower than the other (**Table S1**)  Document S2. Tables S1–S4

Genes (19): AMMECR1 CAPN3 CENPF FERMT2 FGFR1 ICOS IGFBP7 ISG15 KRT2 MINDY2 MPPED2 NUP62CL NXF3 OPN3 RRAGD S100A11 SKAP1 SMAD4 TRIM27
Column: mmc2.xls-Table_S2-Unnamed_33
Caption: in one experimental condition (relapse or remission) were higher or lower than the other (**Table S1**)  Document S2. Tables S1–S4

Genes (18): ADAM22 AHR CHRNA3 COPB2 DDX17 EPHX2 FZD6 GDF10 KHDRBS3 LDLR MEIS1 PGRMC2 PLCH1 RFWD3 RSAD2 SNCA TLX3 UBE2J1
Column: mmc2.xls-Table_S2-Unnamed_34
Caption: in one experimental condition (relapse or remission) were higher or lower than the other (**Table S1**)  Document S2. Tables S1–S4

Genes (17): AVL9 CBR4 DBN1 EPHB2 FGF9 HDGFL3 IPO7 LGALS3BP NF1 RDX RHOBTB3 RRAS2 RUNX3 S1PR1 SLC16A1 TRAF4 ZNF135
Column: mmc2.xls-Table_S2-Unnamed_35
Caption: in one experimental condition (relapse or remission) were higher or lower than the other (**Table S1**)  Document S2. Tables S1–S4

Genes (17): ASPM BAALC CRIP1 CX3CR1 GNAL HBS1L JAM3 KRT10 LGALS9 MICAL1 MLC1 MXI1 POLQ RNF13 SLC7A11 SMN1 TRH
Column: mmc2.xls-Table_S2-Unnamed_36
Caption: in one experimental condition (relapse or remission) were higher or lower than the other (**Table S1**)  Document S2. Tables S1–S4

Genes (16): ASAP2 CD244 CSF3R EPHA3 GSTA4 HIVEP1 LCK MS4A3 PYCARD RHOBTB1 SLC25A32 SMAD7 SMARCA1 TMX4 TPST2 TTC28
Column: mmc2.xls-Table_S2-Unnamed_37
Caption: in one experimental condition (relapse or remission) were higher or lower than the other (**Table S1**)  Document S2. Tables S1–S4

Genes (16): CCR8 CDKN3 CTSB EPS8 FEM1B FYB1 GATA3 GRB10 IDH3A LTBP3 MGAT4A NLK PLIN2 ST3GAL6 SYNGR1 VPS13A
Column: mmc2.xls-Table_S2-Unnamed_38
Caption: in one experimental condition (relapse or remission) were higher or lower than the other (**Table S1**)  Document S2. Tables S1–S4

Genes (15): ACOT7 ADCYAP1 ADGRA3 BIRC3 CAVIN1 DDAH2 EMP3 EXTL2 GART JCAD KAZN MINPP1 PHLDA1 REEP5 SACM1L
Column: mmc2.xls-Table_S2-Unnamed_39
Caption: in one experimental condition (relapse or remission) were higher or lower than the other (**Table S1**)  Document S2. Tables S1–S4

Genes (13): ARHGAP29 CD1C CDC20 FAM3C HERC5 IFI44 MED6 NPR3 PDZRN3 SPRED2 TCF7L2 VCL WSB2
Column: mmc2.xls-Table_S2-Unnamed_40
Caption: in one experimental condition (relapse or remission) were higher or lower than the other (**Table S1**)  Document S2. Tables S1–S4

Genes (14): AKAP12 ATP2B1 CD1D CKAP4 FSCN1 HEBP2 ISG20 NAP1L3 NCOA2 NMT2 PAIP1 PALLD RAB33A ROBO1
Column: mmc2.xls-Table_S2-Unnamed_41
Caption: in one experimental condition (relapse or remission) were higher or lower than the other (**Table S1**)  Document S2. Tables S1–S4

Genes (14): ARMCX2 CCDC69 DLG5 KIF20A MAP4K3 MPST OBSL1 PHF20 RB1CC1 SCN9A SHQ1 SLC19A2 TBXAS1 XPNPEP1
Column: mmc2.xls-Table_S2-Unnamed_42
Caption: in one experimental condition (relapse or remission) were higher or lower than the other (**Table S1**)  Document S2. Tables S1–S4

Genes (14): CD84 CEP55 COL5A2 FAM149A HMG20A IKZF1 IRS1 ISG20L2 LRP12 NID2 PON2 PTPN20 RCBTB2 USP3
Column: mmc2.xls-Table_S2-Unnamed_43
Caption: in one experimental condition (relapse or remission) were higher or lower than the other (**Table S1**)  Document S2. Tables S1–S4

Paper: PMC6023839 (part 1 of 2)
